Paper: PMC4154757
Source: Rummagene, which extracts columns of genes from supplementary tables. Genes are given as human symbols even where the study used another organism, and not in the table's order.

Column: pone.0106801.s005.xls-TableS4-Unnamed_3; pone.0106801.pdf-0-Gene_symbol; pone.0106801.s007.xls-TableS6-Unnamed_3
Caption: PCA, including eigenvector, standard deviation, proportion of variance, and cumulative proportion, is provided in **Tables S4**  Information on PCA, including the eigenvector, standard deviation, proportion of variance, and cumulative proportion for 29 probe sets. PCA: principal component analysis, PC: principal components.(XLS)  Click here for additional data file
Genes (17): ASPM CAV1 CAV2 CD34 CDC20 FN1 IGFBP4 LAPTM4B MIF P4HA1 PRDX1 PTK7 PTTG1 SCD STAT1 TACC3 TRPS1

Column: pone.0106801.s006.xls-TableS5-Unnamed_3
Caption: standard deviation, proportion of variance, and cumulative proportion, is provided in Tables S4 and **S5**  Information on PCA, including the eigenvector, standard deviation, proportion of variance, and cumulative proportion for 9 probe sets. PCA: principal component analysis, PC: principal components.(XLS)  Click here for additional data file
Genes (6): CD34 MIF P4HA1 PRDX1 PTK7 SCD
